Gene lists read by software from the paper's tables and supplementary files (Rummagene). Names were converted to human gene symbols, whatever the organism studied; row order is not kept.

Genes (14): ARHGEF17 CASP6 CD8A CEBPG CLDN7 F13A1 GLI3 GPX7 LSM4 MRAS NGFR SYAP1 TIMM13 TPD52
Column: CAS-117-246-s007.docx-0-Antibody

Genes (49): ADGRA2 ARHGEF17 BCL6B CALD1 CASP6 CDCA7 CEBPG CLDN7 COL6A1 CPXM1 CPXM2 DCLRE1A DPT EDNRA EGR2 F13A1 FAM20A GAS7 GLI3 GPX7 HEYL ID4 KCNE4 LSM4 MAN1C1 MAP1B MAP7D1 MGST1 MRAS NGFR NRROS PPP1R16B PRICKLE1 PTGIS RAD51 SLFN11 SPI1 SUCLG1 SYAP1 TIMM13 TK1 TM6SF1 TOM1L1 TPD52 TSHZ3 TSPYL5 TWIST1 VASN ZNF365
Column: CAS-117-246-s003.docx-0-LASSO

Genes (475): A2M ACTA2 ACTL6A ADAM19 ADAM8 ADAMTS1 ADAMTS2 ADAMTSL3 ADAMTSL4 ADGRA2 ADORA3 AEBP1 AFAP1L1 AGR2 AKAP12 ALDH1A3 AMOTL1 ANGPTL2 ANK2 ANKRD35 ANTXR1 AOC3 AP1S2 APBB1 APOE APOO AR ARHGAP15 ARHGAP25 ARHGAP30 ARHGAP9 ARHGEF17 ARL4C ARMCX2 ASB2 ATP8B2 AURKA AXL BASP1 BCAT1 BCL6B BGN BIRC5 BMERB1 BOC C1QA C1R C1S C1orf162 C1orf54 C3 C3AR1 C5AR1 C7 CALD1 CASP6 CCDC8 CCDC80 CCN1 CCN2 CCN4 CCNA2 CCNB1 CD248 CD37 CD4 CDC6 CDCA7 CDH11 CEBPG CENPA CEP15 CEP55 CHAF1B CHEK1 CHRDL1 CHST11 CHST2 CKS2 CLDN11 CLDN5 CLDN7 CLEC11A CLEC14A CLIC6 CLIP3 CLIP4 CMTM3 CNN1 COL14A1 COL16A1 COL1A2 COL3A1 COL4A2 COL5A1 COL6A1 COL6A2 COL6A3 COL8A1 COL8A2 COLEC12 COPZ2 COQ3 COX5A COX7A1 CPE CPXM1 CPXM2 CRISPLD2 CSF1R CTSF CXCL12 CYP1B1 CYP2J2 CYRIA DAAM2 DACT3 DCLRE1A DCN DCPH1 DEPDC1 DEPDC1B DEPP1 DIAPH3 DLC1 DLG3 DOK2 DOK5 DPT DPYSL3 DSG2 DTX3 DYSF E2F8 EBP EDNRA EFEMP1 EFEMP2 EFHD1 EFS EGR2 EGR3 ELN ELOVL6 EMILIN1 ENG EPB41L3 ETFA EXO1 F13A1 F2RL1 FAM107A FAM20A FBLN1 FBLN2 FBLN5 FBN1 FBXL7 FBXO5 FEN1 FGD2 FGF1 FGFR1 FGL2 FH FLI1 FLNA FN1 FNBP1 FOLR2 FOXO1 FRMD4A FXYD6 FZD1 FZD7 GADD45B GAL3ST4 GALNT17 GALNT3 GAS1 GAS7 GFPT2 GGT5 GIMAP1 GIMAP4 GIMAP6 GINS2 GJA4 GLI3 GLIS2 GLT8D2 GMNN GNB4 GNG11 GNPNAT1 GPNMB GPR68 GPX7 GUCY1A1 GYPC H2AZ1 HAVCR2 HCK HCLS1 HEG1 HEYL HIC1 HLX HOOK1 HOPX HSPB2 HSPB6 HSPB8 HTRA1 HTRA3 ID4 IGF1 IGFBP4 IGFBP5 IL10RA IL1R1 IL21R IMMP1L IRAG1 ISLR ITGA11 ITGAM ITGB2 ITGBL1 JAK3 JAM2 JPH2 KCNE4 KCNJ8 KIF11 KIF14 KIF20A KLF2 KLHDC8B KNL1 LAIR1 LAPTM5 LAT2 LATS2 LAYN LBH LGALS1 LHFPL6 LILRB2 LIMS2 LMNB1 LMO2 LMOD1 LOXL1 LSM3 LSM4 LSP1 LTBP1 LTBP2 LUM MACIR MAD2L1 MAF MAFB MAGEH1 MAN1C1 MAP1B MAP3K3 MAP7 MAP7D1 MCAT MEF2C MEIS1 MELK METAP1 MFAP2 MFAP4 MGP MGST1 MGST2 MICU3 MITF MKI67 MMP19 MMP2 MND1 MNDA MRAS MRC2 MRPL3 MRPL48 MRPS35 MS4A6A MSN MSRB3 MXRA8 MYL9 MYLK MYO1F NAB2 NCAPD2 NDC1 NDN NEXN NFASC NGFR NLRP1 NOTCH3 NOTCH4 NR3C1 NRP1 NRP2 NRROS NUAK1 NUSAP1 NXN ODC1 OLFML2B OLFML3 OSMR PAICS PAPLN PCDH7 PCNA PCOLCE PDE1A PDE2A PDGFC PDGFRB PDLIM3 PDLIM4 PDSS1 PGCKA1 PIK3CD PIK3R5 PKP2 PLA1A PLA2G5 PLAT PLEKHO1 PLEKHO2 PLK4 PLTP PMM2 PNMA8A POF1B POLR2H POPDC2 PPM1M PPP1R14A PPP1R16B PRAF2 PRC1 PREX1 PRICKLE1 PRICKLE2 PRR11 PSAT1 PTGIS PXMP2 RAB31 RACGAP1 RAD51 RAD51AP1 RARRES2 RASGRP2 RASSF2 RASSF5 RBMS1 RBMS3 RCAN2 RCSD1 RECK RERG RFC4 RFTN1 RGL1 RGMA RHOJ RRM1 RRM2 RUNX1T1 RUNX2 SASH3 SCARF2 SCUBE2 SDC2 SELENOM SERPINE1 SERPINF1 SERPING1 SFRP2 SFRP4 SH3BP5 SIRPA SLA SLAMF8 SLC22A17 SLC24A3 SLC27A2 SLC9A9 SLFN11 SLIT2 SLIT3 SMARCD3 SNED1 SNX18 SOCS3 SPAG5 SPARCL1 SPART SPC25 SPI1 SPOCK1 SPSB1 SRPX2 SSPN ST6GALNAC5 STARD8 STRA6 STX11 SUCLG1 SULF1 SYAP1 SYNE1 SYNPO SYT11 TAGLN TCEA2 TCF4 TGFB3 THBD THBS2 THBS4 THY1 TIMM13 TIMP2 TIMP3 TK1 TLR1 TM6SF1 TMEM97 TNFRSF11A TNFSF13B TNS1 TOM1L1 TPD52 TRAF1 TRIP13 TRPS1 TRPV2 TSHZ3 TSPYL5 TUBB6 TWIST1 TYROBP UNG VASH1 VASN VCAM1 VDAC2 VEGFC VRK1 VSIG4 WIPF1 ZBTB47 ZNF331 ZNF362 ZNF365 ZNF423 ZNF512B ZNF521 ZNF532 ZSCAN18 ZWINT
Column: CAS-117-246-s003.docx-0-RandomForest; CAS-117-246-s003.docx-0-SVM-REF

Paper: PMC12775562
